Paper: PMC7864925
Source: Rummagene, which extracts columns of genes from supplementary tables. Genes are given as human symbols even where the study used another organism, and not in the table's order.

Column: 41598_2021_Article_82853.nxml--Gene_symbol
Caption: in the gut on chip (3280 upregulated and 2647 downregulated) with a FDR < 0.0**1**  Top 10 most up- and downregulated genes in Caco-2 cells cultured under dynamic conditions compared to static conditions after 21 days of cultureMT1HMT1GANXA1UGT1A1DHRS2MT1XIFITM3SLC16A6UPK1BIFI27G6PCALDOBC17orf78ASAH2SIS100GCYP2C19MTTPTM4SF20NRN1
Genes (20): TM4SF20 S100G MT1H SLC16A6 DHRS2 ASAH2 SI CYP2C19 MT1G UPK1B NRN1 UGT1A1 ANXA1 IFI27 C17orf78 G6PC1 MT1X MTTP IFITM3 ALDOB
